Paper: PMC12685885 (part 10 of 13)
Source: Rummagene, which extracts columns of genes from supplementary tables. Genes are given as human symbols even where the study used another organism, and not in the table's order.

Column: Table1.xlsx-Table_S9-Jenkins_HBNSCC_ADH1B_fibroblasts
Genes (605): AASS, ABCA10, ABCA6, ABCA8, ABHD14A, ABHD5, ABI3BP, ADAMTS1, ADGRA2, ADGRL2, ADH1B, ADIRF, ADRA2A, AHI1, AHNAK, AHR, AKAP12, AKR1C1, AKR1C2, AKR1C3, ALDH1A1, ALDH2, ALDH3A2, AMD1, ANG, ANGPTL1, ANK2, ANKHD1, ANKRD12, ANKRD29, ANKRD35, ANP32B, ANP32E, APLP2, APOD, APOE, APPL1, AR, ARB2A, ARGLU1, ARHGAP10, ARHGAP29, ARHGAP5, ARID4B, ARL5B, ARL6IP1, ASH1L, ASXL1, ATF3, ATN1, ATP2B4, ATP6V0C, ATRX, ATXN7L3B, BAG3, BCL3, BCL6, BCL7C, BCLAF1, BDH2, BIRC3, BLTP1, BMP4, BOC, BOD1L1, BPTF, BRD2, BTG1, BTG2, C18orf32, C1orf21, C3, C7, CALCRL, CAMK2N1, CAPN7, CBX4, CBX5, CCDC80, CCL19, CCL2, CCL21, CCN1, CCND2, CCNG2, CCNL1, CD24, CD302, CD74, CD81, CDC42EP4, CDK2AP1, CDKN1A, CDKN1B, CDKN1C, CDKN2AIP, CDO1, CENPC, CEP126, CERT1, CFB, CFD, CFH, CH25H, CHD1, CHD2, CHORDC1, CHRDL1, CIAO2B, CKB, CKS1B, CLIC2, CLK1, CLSTN3, CLU, CNTFR, CNTN1, CNTN4, COL14A1, CP, CPED1, CPNE3, CPQ, CREBRF, CRIP1, CRTAP, CRYBG3, CRYM, CSF1, CSRP2, CTR9, CTSH, CWF19L2, CXCL12, CXCL14, CYBRD1, CZIB, DAAM1, DCLK1, DDAH2, DDIT3, DDR2, DDX17, DDX39B, DDX3X, DDX6, DEPP1, DIAPH2, DIPK2A, DIS3, DNAJA1, DNAJB1, DNAJB4, DPT, DPYSL3, DST, DTWD1, DYNC2LI1, DYNLL2, EBF1, ECHDC2, EEA1, EEF1G, EGFR, EGR3, EHBP1, EIF1AX, EIF2S3, EIF4A2, EIF4B, EIF5, EPB41L2, EPC1, EPC2, EPHB6, EPHX1, ERO1B, F10, FAIM2, FAM107B, FAM120AOS, FAM133B, FAM13A, FAM13C, FBXO17, FCGRT, FGF2, FGF7, FHL1, FILIP1L, FKBP5, FLRT2, FLT3LG, FMO2, FMO3, FNBP1, FOSB, FOXC1, FOXO3, FRZB, FXR1, FXYD1, FXYD6, FZD7, GAB1, GABARAP, GADD45A, GADD45B, GATAD1, GEM, GFRA1, GLI3, GLS, GNAS, GNG10, GPC3, GPRC5B, GPX3, GSK3A, GSTM3, GSTM5, H2AC20, H2AX, H4C3, HAND2, HELB, HES1, HEXIM1, HGF, HIPK3, HLA-DPB1, HLA-DRA, HLA-DRB1, HMGB2, HMGN2, HNRNPH3, HPGD, HSPA1A, HSPA1B, HSPA2, HSPB6, HSPD1, HSPH1, ID2, IER5, IER5L, IFI27L2, IGF1, IGFBP5, IGSF10, IL11RA, IL33, IL34, IL6ST, INO80D, INTS6, IRF1, IRF2BP2, IRF8, IRS2, ITGA8, ITIH5, ITM2A, JAM2, JAM3, JUND, KANK2, KAT6B, KCTD12, KDM6B, KIDINS220, KITLG, KLF2, KLF4, KMT2A, LBH, LDAF1, LDB2, LEPR, LHFPL6, LIFR, LIMA1, LITAF, LPAR1, LPP, LRP6, LSAMP, LTBP3, LTBP4, LUC7L3, LZIC, MAFB, MAN1A1, MAP1B, MAP3K20, MAPK10, MASP1, MAT2A, MBNL1, MBNL2, MECP2, MEIS1, MEIS2, MEOX2, MFAP4, MGP, MICOS10, MID1, MIDN, MIER1, MKNK2, MLF1, MLH3, MOB3B, MORC3, MPHOSPH8, MSH6, MT-ATP8, MT-ND4L, MT-ND6, MTRFR, MYC, MYCBP2, MYH10, MYLIP, MYLK, MYO9A, NABP1, NCOA1, NDRG2, NEGR1, NET1, NFE2L2, NFIA, NFIB, NFIC, NFIL3, NFIX, NFKBIZ, NGRN, NHERF2, NME2, NOLC1, NOP53, NOVA1, NPDC1, NPHP3, NR2F1, NR2F2, NR3C1, NRIP1, NSA2, NTRK2, NTRK3, NUCKS1, NUCLEOLIN, NUDT3, NUDT4, NUFIP2, OGFRL1, OGN, OLFML1, OSBPL1A, OSBPL8, OSER1, PAXBP1, PBX1, PCBD1, PCDH7, PCF11, PCM1, PCYOX1, PDCD4, PDE5A, PDGFRA, PEBP1, PER3, PHACTR2, PHF3, PHGDH, PHIP, PIK3R1, PIK3R3, PJA2, PLAAT3, PLAAT4, PLAC9, PLAGL1, PLEKHA4, PLEKHH2, PLK2, PLPP1, PLSCR4, PLTP, PNISR, PNN, PNRC1, POGLUT3, POLG2, POLR2A, POLR2J3, PPIG, PPP1R10, PPP1R12B, PPP1R15A, PPP1R15B, PRDM2, PRELP, PREPL, PREX2, PRICKLE1, PRKAR2B, PRNP, PROS1, PRP4K, PRRC2B, PRSS12, PRXL2A, PRXL2C, PSIP1, PTGDS, PTGER3, PTGFR, PTGS2, PTPN13, PURA, PWWP3A, QKI, QPRT, RAB30, RAB8B, RAD50, RAI2, RALGAPA1, RAMP3, RASL11A, RBBP6, RBIS, RBM25, RBM27, RBM4, RBMS3, RBMX, RBP5, RBPJ, RCAN2, REL, RERG, REV3L, RFC1, RGS16, RLIM, RNASE4, RNASEK, RNF150, RNF19A, RO60, RORB, RPL17, RPRD2, RRAS, RSPO1, RSRP1, RUNX1T1, RYK, SAP30, SAP30L, SASH1, SAV1, SCUBE2, SELENBP1, SELENOP, SEMA3A, SEMA4A, SENP7, SEPTIN10, SEPTIN7, SERINC1, SERPINB9, SERTAD1, SESN3, SETBP1, SFRP1, SFT2D2, SHPRH, SIN3A, SIRT1, SKI, SLC25A36, SLC38A2, SLC40A1, SLC9A9, SLCO3A1, SLFN11, SLIT3, SMAD5, SMARCA2, SMARCC2, SMARCE1, SMDT1, SNAI1, SNRPN, SNTB2, SOCS1, SOCS3, SOD3, SON, SOS1, SP5, SPAG9, SPART, SPATA6, SPTBN1, SRPX, SRSF7, SSBP2, SSPN, ST13, STAT3, STMN1, SVEP1, SYNE1, SYNGR1, SYNPO2, TACC1, TASOR2, TBL1XR1, TCEA1, TCF7L1, TCF7L2, TFDP2, TGFBR3, TGM2, THBS1, THRA, TIFA, TIPARP, TLE1, TLE4, TLE5, TMED4, TMEM176A, TMEM35B, TMEM47, TMPO, TMT1A, TMX4, TNFAIP2, TNFSF12, TNFSF13B, TNRC6B, TNRC6C, TNS2, TOB1, TOB2, TOMM6, TOR1AIP1, TPR, TRA2B, TSC22D2, TSPYL2, TTC3, TUG1, TUT4, TWIST1, TXNIP, UBD, UBE2S, UBE2V1, UBR1, UGCG, UPF3A, UQCRB, USP53, UTRN, VEGFB, VGLL3, VPS13C, WLS, WSB1, WWP1, WWTR1, XPA, YME1L1, YTHDC1, ZBED5, ZBTB10, ZBTB16, ZBTB4, ZBTB7A, ZC2HC1A, ZC3H13, ZC3H6, ZC3HAV1, ZEB2, ZFP36, ZFP36L1, ZFP36L2, ZNF106, ZNF292, ZNF37A, ZNF638, ZNF703, ZNF704, ZRANB2

Column: Table1.xlsx-Table_S9-Jenkins_HBNSCC_FRC-like_fibroblasts
Genes (692): AASS, ABCC3, ABI3BP, ACAP2, ACAT2, ACER3, ACHE, ACKR1, ACOT7, ACSL3, ACVRL1, ADAMTS10, ADAMTS4, ADARB1, ADGRG2, ADRA2A, AFF1, AGPAT3, AHR, AKAP11, ALDH16A1, ALDH2, ALDH7A1, ALDH9A1, ALPK2, AMOTL2, ANK2, ANKRD29, ANKRD65, ANXA7, APC, APOBEC3C, APOE, APOL6, APPL1, AQR, ARGLU1, ARHGAP29, ARHGAP42, ARHGEF10, ARHGEF12, ARPIN, ARRDC4, ASAP1, ASH1L, ATF6, ATG14, ATMIN, ATN1, ATP11C, ATP2B4, BACC1, BACE2, BAZ2B, BCL2, BCL2L11, BCL3, BEND5, BIRC3, BKGD, BMAL2, BMP2K, BMP3, BOD1L1, BSCL2, BTN2A2, C1RL, C1orf54, C2, C2CD2, C3, C7, CACNA2D1, CADM1, CADM3, CALHM6, CAMK2D, CAPN7, CASC3, CASP8AP2, CBX4, CBX6, CCDC102B, CCDC28B, CCDC50, CCDC71L, CCL19, CCL21, CCN1, CCND2, CCNG2, CD200, CD24, CD302, CD320, CD40, CD46, CD74, CD81, CDC42EP3, CDC42EP4, CDC42SE2, CDH1, CDK14, CDX1, CEP290, CEP350, CEP63, CFB, CGAS, CGNL1, CHD3, CHD6, CIAO2B, CILK1, CLIC2, CLIP3, CLK4, CLN5, CLPTM1, CLSTN3, CLU, CNTN4, COL4A4, COLEC12, CP, CPD, CRIP1, CRTAP, CRYBG3, CSF1, CSRP2, CTSH, CTSS, CTSZ, CX3CL1, CXCL13, CXCL14, CXCL2, CXCR4, CYLD, CYP1B1, CYP27A1, CYP51A1, CZIB, DAAM1, DBI, DBNDD2, DCLK1, DDX39B, DEPP1, DHX40, DIPK2A, DNAJB4, DNAJC10, DNAJC21, DNPH1, DOCK10, DPY19L1, DRAM1, DRC9, DST, DUSP6, EDNRB, EEF1G, EFNA5, EFNB2, EGFR, EGLN3, EIF2S3, EIF3A, EIF4B, EIF4E3, EPAS1, EPHA3, EPHB6, EPN2, EPS15, ERCC6L2, ETV6, EXOC3L4, EZH1, EZR, FADS1, FADS2, FAIM2, FAM162A, FAM174C, FAM216B, FAM76B, FBXW11, FDCSP, FDFT1, FDPS, FGD6, FILIP1, FILIP1L, FKBP1A, FKBP5, FLNB, FLRT2, FLT3LG, FMO2, FMO3, FMOD, FOXD1, FOXF1, FOXO3, FRZB, FXR1, FXYD6, FYCO1, GAB1, GABARAP, GADD45A, GATAD1, GATAD2B, GCFC2, GET3, GFRA1, GJA4, GLIS2, GLTP, GNAL, GNG10, GNPDA1, GNPTAB, GOLGB1, GP1BA, GPR137, GPRC5B, GXYLT2, GYPC, H2AC20, H4C3, H6PD, HAND2, HAUS4, HDGFL3, HEG1, HELB, HELLS, HES1, HIPK3, HIVEP1, HLA-DPB1, HMGCS1, HMGN3, HMGN4, HNMT, HNRNPUL2, HPGD, HS3ST3A1, HSDL2, HSPB8, HUWE1, ICAM4, ID4, IER5, IFI27L2, IFI30, IFNAR1, IFNAR2, IL10RB, IL15, IL27RA, IL33, IL34, IL3RA, IL4I1, IL6ST, IL7, INO80, INO80D, INTS6, INTS6L, IPO7, IRF1, IRF8, IRF9, ISCU, ISOC1, ISYNA1, ITGA2, ITGA8, ITGB8, ITIH5, ITPR1, ITPRID2, ITSN2, JAK2, JAM3, JAZF1, JUND, KBTBD2, KCTD11, KCTD12, KDM2A, KIF2A, KITLG, KMT2A, KMT5A, KTN1, LAP3, LDAF1, LDLR, LGI2, LIFR, LIN7A, LIN7C, LITAF, LIX1L, LPAR1, LRCH1, LRCH3, LRIG1, LRRC75A, LRRFIP2, LRRK1, LSAMP, LTBP1, LURAP1L, LY75, LYRM2, LZIC, MACF1, MALT1, MAN1A2, MAN1C1, MAN2B1, MAP1LC3A, MAP3K12, MAP7D3, MAP9, MAPK10, MAST4, MBNL2, MBOAT2, MCAM, MCC, MED13L, MEOX2, MFHAS1, MICALL2, MICOS10, MICOS13, MICU3, MID1, MKNK2, MLH3, MMGT1, MMP23B, MNDA, MOB3B, MOCS2, MORC3, MOXD1, MSC, MSH6, MSX1, MT-ATP8, MT-ND4L, MTLN, MTRFR, MUSK, MYCBP2, MYLK, MYO1C, MYO6, NAP1L1, NCBP2AS2, NCKAP5, NCOA7, NCS1, NDRG2, NECAP2, NECTIN3, NEO1, NFASC, NFE2L1, NFE2L3, NFIA, NFIB, NFKB2, NFKBIE, NFKBIZ, NFYB, NGRN, NHERF2, NIPBL, NME2, NMT2, NOC3L, NOP53, NOVA1, NPB, NR2F1, NR2F2, NRCAM, NRIP1, NSA2, NT5DC1, NTRK3, NUB1, NUDT3, OGFRL1, OLFM1, OLFML1, ORAI1, OSBPL1A, OSBPL8, OSMR, OTULIN, PABPC4, PACS1, PALM2AKAP2, PAPLN, PAPSS2, PARD3B, PARK7, PARP1, PAWR, PAXX, PCBD1, PCF11, PCM1, PCYOX1, PDE5A, PDIA5, PDK3, PDLIM3, PEAK1, PEPD, PER3, PGF, PHF10, PHKB, PIK3R3, PITPNB, PKP2, PLA2G4C, PLAAT3, PLAAT4, PLEKHA4, PLEKHG1, PLPP1, PLSCR3, PLXDC1, PLXNB2, PNN, PNRC1, POGLUT1, POLR3GL, POPDC2, PPA1, PPID, PPP1R10, PPP1R12B, PPP1R15B, PPP1R18, PRDM2, PRELP, PRKACA, PRKAR2B, PRKDC, PRP4K, PRPS2, PRRC2C, PRSS12, PRXL2A, PRXL2C, PSD3, PSIP1, PTBP3, PTGDS, PTGER4, PTGES, PTGR1, PTPRA, PWWP3A, PYCARD, QPRT, RAB11FIP1, RAB12, RAB13, RAB29, RAB8B, RABGAP1, RAD50, RAI2, RALGDS, RAMP3, RAPH1, RARRES2, RASL11A, RASSF4, RASSF5, RBIS, RBMX, RBP1, RBP5, RBPJ, RBPMS, RCL1, RDH10, RDX, REL, RELB, RELL1, RERG, RFTN1, RGS16, RIOX2, RIPOR1, RNASEK, RNF150, RNF169, RNF19A, ROBO1, ROCK2, RPAP2, RPL17, RPS19BP1, RPS6KA3, RRAD, RRAS, RSPO1, RSPO3, RSRC2, RYK, S100A13, S1PR3, SAP30, SC5D, SCAF11, SCARA3, SCO2, SCUBE2, SDC3, SDK1, SELENBP1, SELP, SEMA3A, SEMA4A, SEMA5A, SEPTIN10, SEPTIN11, SEPTIN4, SEPTIN7, SEPTIN8, SERPINB1, SERPINB6, SERPINB9, SETD2, SF3A1, SFT2D2, SH3BGRL, SH3YL1, SHPRH, SLC22A3, SLC41A3, SLC66A3, SLC71A1, SLC9A9, SLCO2B1, SLCO3A1, SLFN5, SMAD5, SMAP2, SMARCA2, SMARCE1, SMC1A, SMC2, SMDT1, SMOC2, SMYD4, SNCAIP, SNTB2, SNX33, SOCS3, SORL1, SOS1, SOSTDC1, SP5, SPAG16, SPATA6, SPEN, SPIB, SPTBN1, SQLE, SREBF2, ST6GALNAC6, STAT3, STIM2, STING1, STXBP5, SUDS3, SUSD1, SUSD5, SVIP, SYNDIG1, SYNE2, SYNPO, SYNPO2, TACC1, TAF15, TAF1B, TANC1, TASOR, TASOR2, TBC1D12, TBC1D15, TBC1D9, TCF7L1, TEAD1, TGIF2, TGM2, TIFA, TJP1, TLCD1, TLCD2, TLE1, TLE5, TM7SF3, TMEM119, TMEM150C, TMEM163, TMEM176A, TMEM176B, TMEM178B, TMEM200C, TMEM245, TMEM35B, TMEM64, TMEM70, TMOD3, TNFAIP2, TNFAIP3, TNFRSF1B, TNFSF10, TNFSF13B, TNFSF14, TNRC6C, TNS3, TOM1L1, TOMM5, TOMM6, TP53BP2, TPR, TRA2B, TRAF3, TRAFD1, TRIM47, TRIM8, TSLP, TSPAN14, TUBB2B, TXNIP, U2SURP, UBD, UBE2V1, UBR1, UBTF, UGCG, UPF1, USF3, UVRAG, VANGL2, VCAM1, VEGFA, VEGFC, VEZT, VPS13C, VWA1, VWA5A, WASHC2A, WBP1, WDR48, WWP1, YME1L1, ZC3H13, ZC3H6, ZDHHC14, ZDHHC21, ZEB2, ZFP36L2, ZHX2, ZMYM4, ZNF106, ZNF267, ZNF292, ZNF322

Column: Table1.xlsx-Table_S9-Jenkins_HBNSCC_iCAF
Genes (401): ABL2, ABTB1, ACSL1, ACSL4, ACTN1, ACTR3, ADAM9, ADIPOR1, ADM, AGPAT4, AIFM2, AK2, AKR1B1, ALG2, ALG3, ANGPTL4, ANKRD28, ANPEP, AP2S1, APBA2, ARF4, ARFGAP3, ARPC5L, ARRDC2, ASAP1, ASB1, ATP13A3, ATP2B1, ATP6V0B, ATP6V1A, ATP6V1B2, ATP6V1C1, AXL, B4GALT3, BACH1, BCAT1, BID, BMP2, BNIP3, BNIP3L, BPGM, BTG3, C11orf96, C1QTNF1, CA12, CAB39, CACNA2D3, CALU, CARD19, CAV1, CAV2, CCDC107, CCN2, CCN4, CCND1, CD276, CD44, CD59, CD68, CD82, CHI3L1, CHIC2, CHN1, CHST11, CIAO2B, CKS2, CLIC4, CLMP, CLPP, CMIP, COL10A1, COL27A1, COL4A1, COL4A2, COL5A2, COL7A1, CORO1C, COTL1, COXFA4L3, CRADD, CREG1, CSF2, CSF3, CTSL, CXCL1, CXCL2, CXCL3, CXCL5, CXCL6, CXCL8, CYB561A3, CYGB, DAXX, DCBLD1, DDIT4, DLL1, DNAJC1, DSEL, DUSP10, DUSP14, DUSP5, EGFL6, EHD1, EIF4E2, EIF4EBP1, ELK3, ELL2, EML1, EMP1, EMP2, ENO1, ENO2, ERO1A, ETS1, ETS2, EVA1A, F3, FADS3, FAM20C, FARP1, FBXO32, FNDC3B, FRMD4A, FSTL3, FXYD5, G0S2, GAS1, GBE1, GFPT2, GJA1, GK, GLIPR1, GLIS3, GLRX, GNAI1, GOLT1B, GRAMD1A, GREM1, GRPEL1, GSTO1, H1-0, H1-2, HAS1, HAS2, HDAC5, HDGF, HES4, HGS, HIF1A, HILPDA, HK1, HM13, HMGA1, HS3ST3B1, HSD11B1, HYCC1, IER3, IER3IP1, IGF2BP2, IKBIP, IL11, IL24, IL4R, IL6, IL7R, INHBA, INSIG1, INSIG2, IPO5, IRAK3, ITGA5, ITPRIP, KDELR2, KIFC3, KLHL5, KRT14, KRT17, LACTB, LAYN, LMAN1, LMCD1, LOX, LOXL2, LRRFIP1, LYPLA1, MAFF, MAGOHB, MAP2K1, MAP2K3, MAP3K5, MAPK6, MAPKAPK2, METTL26, MGAT1, MGLL, MICAL2, MME, MMP1, MMP14, MMP19, MMP2, MMP3, MPG, MSANTD3, MSX2, MT1E, MT1F, MT2A, MTHFD2, MYDGF, MYO10, MYO1B, NAA50, NAMPT, NDFIP2, NDRG1, NEDD4, NINJ1, NOP10, NR1D1, NR4A3, NTMT1, NTN1, NUS1, ORMDL2, OSMR, P4HA1, P4HA2, P4HB, PAG1, PANX1, PAPPA, PDE4B, PDE4DIP, PDLIM4, PDPN, PDZRN3, PEDS1, PFDN2, PFKFB3, PFKP, PGAM1, PGK1, PHC2, PHLDA1, PHLDA2, PID1, PIM3, PKIG, PKM, PLAT, PLAU, PLAUR, PLEKHB2, PLEKHO1, PLGRKT, PLIN2, PLIN3, PLOD1, PLOD2, PMAIP1, POLR2H, POMP, POU2F2, PPFIBP1, PPIF, PPP1CA, PPP1R14B, PPP1R18, PPP3CC, PRDM1, PRELID1, PRR16, PRSS23, PSMD8, PTGS1, PTPN12, PTPRE, PTS, PXDN, QSOX1, RAB13, RAB27A, RAB31, RAB32, RAI14, RALA, RAP1B, RBIS, RCN1, RELB, RGS10, RGS3, RIPK2, RND3, RNF114, RPS4Y1, RUNX2, S100A2, SAMD4A, SCARA5, SCG5, SCN1B, SDC4, SEC22B, SEC24A, SEC61G, SELENOS, SERINC2, SERPINE1, SERPINH1, SEZ6L2, SIPA1L1, SIRPA, SLAIN2, SLC11A2, SLC15A4, SLC16A3, SLC1A3, SLC25A37, SLC2A1, SLC31A1, SLC38A5, SLC39A14, SLC39A6, SLC39A8, SLC43A3, SLC75A1, SMIM29, SMIM3, SMOX, SMS, SMTN, SNAPC1, SNU13, SOD2, SORBS2, SPHK1, SQOR, SSH1, SSR3, ST3GAL1, STARD3NL, STC1, STC2, STEAP1, STEAP2, STK17A, SURF4, SYAP1, TAF13, TBX3, TDO2, TFAP2C, TFRC, TGFBI, TGFBR1, THBS2, TM4SF1, TMEM132A, TMEM158, TMEM165, TMEM208, TMEM45A, TMEM50A, TNC, TNFAIP3, TNFAIP6, TNFAIP8, TNFRSF12A, TNFRSF21, TNIP1, TPD52L2, TPI1, TPM4, TPST2, TRAF3IP2, TREM1, TSPAN5, TSPAN9, TTYH3, TUBA1C, TWIST2, TXNDC17, UBA6, UBALD2, UBE2L3, UFM1, UNC5B, UPP1, UQCRC1, USP3, VDAC1, WDR54, WIPI1, WNT2, WNT5A, XBP1, ZC3H12A, ZNF281, ZNF622

Column: Table1.xlsx-Table_S9-Jenkins_HBNSCC_myCAF
Genes (493): ABRACL, ACBD3, ACTA2, ACTL6A, ACTN1, ACTR2, ACTR3, ADAM12, ADAMTS12, ADAMTS2, ADAR, AKAP13, AKT1, ALDH18A1, ALKBH7, ANKRD28, ANO1, ANXA6, AP1S1, AP2M1, AP2S1, APBA2, APCDD1, ARF4, ARHGAP1, ARHGEF7, ARL4C, ARPC1A, ARPC1B, ARPC2, ARPC4, ASPN, ATP6V0B, ATXN1, B3GAT3, B3GNT2, BAX, BAZ1A, BBLN, BCAR1, BGN, BID, BMP1, BNC2, BPGM, BSG, C11orf96, C12orf75, C1QTNF6, C1orf122, CALR, CALU, CAP1, CAV1, CAVIN3, CCDC167, CCM2, CCN2, CCN4, CD151, CD248, CDC42EP1, CDH11, CDKL5, CERCAM, CHCHD1, CHN1, CHPF, CHPF2, CHSY1, CISD1, CKAP4, CLEC11A, CMTM3, CNDP2, CNN2, COL10A1, COL11A1, COL12A1, COL15A1, COL18A1, COL27A1, COL4A1, COL4A2, COL5A1, COL5A2, COL5A3, COL6A3, COL7A1, COL8A1, COLGALT1, COPA, COPB2, COPG1, CPXM1, CREB3L1, CRIP2, CSRP1, CTHRC1, CTSB, CTSC, CYGB, DAP, DAPK3, DCBLD1, DCBLD2, DEF8, DENND2B, DKK3, DNAJC15, DPM2, DYNLT1, DYRK2, ECE1, ECM1, EDIL3, EDNRA, EFEMP2, EIF4E2, ELOVL1, EMILIN1, EML4, ENC1, ENTPD1, EPS8, EPSTI1, EVA1B, EVL, F2R, F2RL2, FABP5, FAM114A1, FAM89B, FAP, FARP1, FAT1, FBLIM1, FBLN2, FBXO32, FHL3, FKBP10, FKBP11, FKBP7, FLNA, FN1, FSCN1, GAS2L1, GASK1B, GBP1, GFUS, GGT5, GLIPR1, GLIS3, GLT8D1, GNB1, GOLM1, GOLT1B, GPC1, GPC6, GPM6B, GPX7, GPX8, GSDMD, GTF3C6, GUCY1A1, GUCY1B1, HAPLN3, HCFC1R1, HES4, HEY2, HMOX2, HOMER3, HOXB2, HTRA1, HTRA3, ID1, ID4, IDH2, IFI27, IFI35, IFI44, IFI44L, IFI6, IFIT3, IFT20, IKBIP, ILK, IMP4, INAFM1, INHBA, IP6K2, IRF7, IRS1, ISG15, ISG20, ISLR, ISOC2, ITGA1, ITGA11, ITGAV, ITGB5, JAG1, JPT1, JTB, KCNE4, KDELR2, KDELR3, KIAA1217, KIF26B, KIFC3, KLF6, LAMA4, LAMB1, LAMC1, LAMP5, LAP3, LGALS3BP, LGALS9, LGMN, LIMD2, LMCD1, LMO7, LOX, LOXL1, LOXL2, LRRC15, LRRC17, LRRC59, LSM1, LSM10, MAGED1, MAGED2, MAN2A1, MANF, MAPKAPK2, MARCKSL1, MARVELD1, MCTS1, MDK, MED8, MEIS3, MEST, METRN, MFAP2, MFGE8, MFSD11, MFSD12, MICAL2, MICOS13, MMP11, MMP14, MPLKIP, MRAS, MRPL12, MRPL17, MRPL36, MRPL41, MRPS12, MRPS6, MSRB3, MX1, MX2, MXRA5, MXRA8, MYDGF, MYH9, MYL9, MYO10, MYO1B, NAA10, NAGK, NAV1, NCOR2, NDUFA12, NDUFB2, NDUFS3, NECTIN2, NES, NEXN, NICOL1, NID2, NKD2, NME1, NME4, NOTCH3, NOX4, NRBP1, NREP, NRP2, NTM, NUTF2, NXN, OAS1, OAS2, OAS3, ODF2L, OLFM2, OLFML2B, OSTC, P3H1, P3H3, P3H4, P4HB, PAG1, PALLD, PARP14, PARP9, PCSK7, PDGFRB, PDIA4, PDLIM2, PDLIM5, PDLIM7, PDXK, PELO, PFKL, PGAM1, PGM2L1, PGM3, PGP, PHC2, PHLDA3, PHLDB1, PKM, PLAT, PLAUR, PLEKHO1, PLIN3, PLOD1, PLOD2, PLPP4, PMEPA1, PODNL1, POLR3D, POMP, PON2, POSTN, PPFIBP1, PPIC, PPP1CA, PPP1R14B, PPP4C, PRAF2, PRDX4, PRELID1, PRPSAP1, PRRC1, PRSS23, PSMB2, PSMB8, PSMB9, PSMD2, PTK7, PTPRE, PXDN, PYCR1, RAB31, RABL6, RAI14, RALA, RANBP1, RASAL2, RBX1, RCN3, REEP3, RFXANK, RGS4, RHOBTB3, RHOC, RIC8A, RIT1, RNF213, RPL26L1, RRBP1, RSU1, RUNX1, RUNX2, S100A16, SCG5, SDC1, SDC2, SEC13, SEC23A, SEC24D, SEC31A, SEC61A1, SEPTIN11, SEPTIN7, SERPINH1, SFRP2, SGIP1, SH3BGRL3, SH3GL1, SH3PXD2A, SH3PXD2B, SHC1, SHOX2, SLC1A3, SLC25A39, SLC39A13, SLC52A2, SLC6A6, SMARCA4, SMARCB1, SMC4, SMCO4, SMTN, SMYD3, SNAI2, SPARC, SPATS2L, SPECC1, SPHK1, SPON2, SRM, SRP19, SRPX2, SSNA1, SSR3, STARD13, STAT1, STAT2, SUGCT, SULF1, SULF2, SURF4, SYDE1, SYTL2, TAGLN, TAP1, TAX1BP3, TDO2, TES, TGFB1, TGFB1I1, TGFB2, TGFB3, TGFBI, THBS2, THY1, TIMM13, TIMM17A, TLE5, TMED3, TMED9, TMEM160, TMEM167A, TMEM184B, TMEM204, TMEM208, TMEM45A, TNFRSF12A, TNFRSF21, TNS3, TP53I3, TPM1, TPM2, TPM4, TPST2, TRAPPC1, TRIO, TSKU, TSLIG3A, TSPAN9, TUBA1C, TUBB6, TWF2, TXNDC17, TXNL4A, UACA, UBE2F, UBE2L6, UBTD1, UNC5B, UQCR10, UROS, VASP, VCAN, VCL, VMP1, VOPP1, WARS1, WDR1, WDR18, WNT2, XAF1, YIF1A, YKT6, ZEB1, ZNF469, ZNF580, ZNF593, ZYX

Column: Table1.xlsx-Table_S9-Jenkins_HBNSCC_PI16_fibroblasts_universal
Genes (314): A2M, ABCA10, ABCA6, ABCA8, ABCA9, ABHD14A, ABI3BP, ABLIM1, ACAT1, ACKR3, ACKR4, ACVRL1, ACYP1, ADAM33, ADAMTS1, ADD3, ADGRD1, ADIRF, AHNAK2, AKAP12, AKR1C1, AKR1C2, AKR1C3, ALDH1A1, ALDH2, ALDH3A2, ANG, ANGPTL1, ANK2, ANKRD35, ANXA1, ANXA4, AOX1, APLP2, APOD, APOL3, ARB2A, ARHGAP29, ARL6IP5, ATL3, BMP4, BOC, C1QTNF2, C1QTNF7, C1orf21, C3, CAB39L, CAMK2N1, CAPG, CBR3, CBX6, CCDC80, CCND2, CCPG1, CD302, CD320, CD34, CD55, CD74, CD9, CDKN1C, CDO1, CELF2, CEP126, CES1, CFB, CFD, CFH, CHRDL1, CKB, CLDN11, CLEC3B, CNTN1, COL14A1, COLEC12, CP, CPED1, CPNE3, CPQ, CREB5, CRIM1, CRIP1, CRYAB, CTSF, CXCL12, CXCL14, CYB5A, CYBRD1, DCLK1, DDAH2, DHRS3, DIAPH2, DIO2, DPT, DPYSL2, DPYSL3, DST, EBF1, ECHDC2, ECM2, EEA1, EFEMP1, ELN, EPB41L2, EPHX1, ESYT2, F10, FAM107B, FBLN1, FBLN5, FCGRT, FGF7, FGL2, FHL1, FIBIN, FST, FXYD1, GALNT11, GAS6, GAS7, GDF10, GFRA1, GOLIM4, GOLM2, GPC3, GPNMB, GPX3, GSN, GSTM5, HAND2, HEG1, HLA-DPA1, HLA-DRA, HLA-DRB1, HMCN1, HMGB2, HMGN3, HSD17B11, HSPB6, HSPG2, ID2, IDS, IGF1, IGFBP5, IGFBP6, IGSF10, IL6ST, INMT, ITGBL1, ITM2A, JAM2, KLF2, KLF4, LAMA2, LAMB2, LBH, LEPR, LIMA1, LRIG3, LRP1, LRRN4CL, LSP1, LTBP2, LTBP3, LTBP4, LXN, MAF, MAMDC2, MAN1A1, MBNL1, MCUB, MEDAG, MEIS2, MFAP4, MFAP5, MFSD1, MGP, MGST1, MN1, MT1M, MT1X, MYADM, MYC, MYLIP, NFIA, NFIB, NFIX, NOVA1, NPDC1, NR2F1, NT5E, NTN4, NTRK2, NUPR1, OAF, OGN, OLFML1, OLFML3, OMD, OSBPL1A, OSR2, PALMD, PAM, PAMR1, PBX1, PCBD1, PCOLCE2, PCSK5, PDGFD, PDGFRA, PDGFRL, PER3, PERP, PGF, PI16, PIGT, PIK3R1, PLA2G2A, PLAAT4, PLAC9, PLAGL1, PLEKHA4, PLEKHH2, PLPP1, PLPP3, PLS3, PLSCR4, PLTP, PLXDC1, PODN, PRELP, PRICKLE1, PROS1, PSIP1, PTGFRN, PTGIS, PTPRA, RAI2, RAMP2, RARRES1, RASD1, RBMS3, RCAN1, RECK, REV3L, RNASE4, RNF13, RORB, RTN3, RUNX1T1, SASH1, SCARA5, SCPEP1, SDC2, SELENOP, SEMA3C, SESN3, SETBP1, SFRP1, SFRP2, SFRP4, SFT2D2, SGCD, SGCE, SH3BP5, SH3D19, SLC43A3, SLIT2, SLIT3, SLPI, SMARCA2, SMIM14, SNED1, SOD3, SP5, SPARCL1, SPOCK1, SPTAN1, SPTBN1, SRPX, SSPN, STAT6, STOM, SVEP1, TACC1, TCF7L2, TGFBR2, TGFBR3, THBS3, TIMP3, TMBIM4, TMEM176A, TMEM176B, TMEM43, TMT1A, TMX4, TNFAIP2, TNRC6C, TNXB, TPPP3, TRIOBP, TSHZ2, TXNIP, USP53, VAT1, VEGFB, VGLL3, VIT, VSIR, XG, ZBTB16, ZBTB20, ZFP36L2, ZFYVE21

Column: Table1.xlsx-Table_S9-Jenkins_HBNSCC_proto-CAF
Genes (183): ADAMTS2, AIFM2, AKR1B1, ANGPTL2, ANTXR1, AOPEP, APBA2, APCDD1, APOL2, ARHGAP24, ARRDC2, ASPN, ATF6B, ATP1B3, ATP5MJ, AUP1, AXL, BASP1, BAX, BPGM, C1QTNF6, C2, C5orf15, CAPZA2, CCL11, CCL2, CCN1, CCN2, CCN4, CH25H, CHIC2, CHMP1B, CIAO2B, CNN2, COL8A1, CPXM1, CPXM2, CRABP1, CRABP2, CRISPLD2, CSGALNACT1, CTHRC1, CTSA, CXCL13, CZIB, DYNLT1, ECM1, EFEMP2, EGFL6, EI24, EPSTI1, F2R, F2RL2, FAM20A, FAP, FBLN2, FKBP11, FKBP2, FMOD, FNDC1, FST, GAS1, GBP1, GBP2, GET3, GGT5, GNG11, GOLM1, GPM6B, GPX7, GRAMD1A, GRN, GSDMD, GSTK1, HAPLN3, HEXB, HLA-F, HTRA1, ID1, ID3, IDO1, IER3IP1, IFI35, IFI44L, IFI6, IFIT3, IFITM1, IFNGR1, IGFBP2, IRF7, ISG15, ISG20, KLF6, LEPROTL1, LGALS3BP, LRRC15, LY6E, MFAP2, MICOS10, MICOS13, MMD, MMP2, MRPS6, MTLN, MXRA8, NECTIN2, NICOL1, NINJ1, NKD2, OAS1, PAPPA, PDIA4, PDPN, PERP, PHLDA1, PLAAT4, PLPP3, PLPP4, PMEPA1, PODNL1, PPIC, PRDM1, PRR16, PRXL2C, PSMA4, PSMB8, PSMB9, PSME2, PTK7, PTP4A1, RAB18, RAB31, RASD1, RGCC, RIN2, RIPOR3, RO60, RTP4, SDCBP, SDHC, SECTM1, SEPTIN11, SERPINF1, SGCB, SGIP1, SHFL, SLC39A8, SLC44A1, SMIM3, SMPD1, SPG21, SPON1, SPTSSA, STAT1, STEAP1, STEAP2, SUMO1, TAP1, TAP2, TAX1BP3, TCIM, TGFB3, TGIF1, THY1, TLE5, TMED2, TMEM176B, TMEM179B, TMEM45A, TMX1, TNFAIP6, TNFRSF21, TPGS1, TPST1, TSKU, TWIST2, TYMP, UBE2L6, UQCC2, VAMP5, WARS1, WIPI1, WNT5A

Column: Table1.xlsx-Table_S9-Jenkins_PanCancer_ADAMDEC1_Fib
Genes (124): A2M, ABCA6, ABCA8, ACP5, ACVRL1, ADAM28, ADAMDEC1, ADGRL2, ADGRL3, ALDH1A3, APOC1, APOE, BLOC1S1, BMP4, C1R, C2, CARD16, CASP1, CBX6, CCL11, CCL13, CD302, CD81, CETN2, CFH, CHMP4A, CMIP, COL15A1, COL18A1, COX7A1, COX7C, COXFA4, CTSC, CXCL14, CYGB, DPYSL2, DYNC1I2, EDIL3, EFHC1, EHD2, EMID1, EMILIN1, FABP5, FARP1, FBLN5, FHL2, FOXF1, FXYD1, GGT5, GNG11, GRK5, HAAO, HAPLN1, HIGD1A, HNRNPH2, IFI27L2, IGFBP5, IGLL5, IL6ST, JCHAIN, KITLG, LAMC1, LSP1, LTBP4, LUM, MATN2, MRPL23, NDUFA3, NDUFB1, NEGR1, NFIA, NHERF2, NID1, NMT1, NOVA1, NR2F1, PAPPA, PBX1, PCDH18, PDK4, PDLIM1, PHACTR2, PITX1, PLAT, PLEKHA5, PLEKHH2, PLPP1, PPP1R14A, PRKAR2B, PROCR, PROS1, PRR16, PSD3, PTCH1, PTGDS, PTGER2, PTGER4, PTGS1, PTN, QSOX1, RBP1, RGS10, RRAS, SAMHD1, SCARA5, SERPINB6, SGCE, SMPDL3A, SPRY1, TCEAL8, TCF21, TFPI, TFPI2, TGFBI, TM4SF1, TMEM100, TMEM150C, TMEM176A, TMEM176B, TMSB4X, TNS2, VAMP2, VCAM1, WNT2B

Column: Table1.xlsx-Table_S9-Jenkins_PanCancer_APOD_CAF
Genes (313): A2M, ABCA10, ABCA6, ABCA8, ABCA9, ABHD14B, ABHD2, ABLIM1, ABTB1, ACP5, ADAMTSL3, ADD3, ADGRD1, ADIRF, AHNAK, ALDH1A1, ALDH1A3, ALDH2, ANKRD35, AOC3, APOD, APOL3, APPL1, ARAP1, ARHGAP10, ARHGDIB, ARL6IP5, ATF5, BCAS3, BDH2, BOC, BSCL2, C15orf61, C1QTNF2, C1QTNF7, C7, CALCOCO1, CALHM2, CAPN6, CARD16, CBR1, CBR3, CCDC28A, CCNB1IP1, CCND3, CD302, CD34, CD58, CD9, CDKN1B, CDKN2C, CDO1, CENPC, CFI, CH25H, CHRDL1, CLDN1, CLEC14A, CMBL, CNPPD1, COL15A1, COXFA4L2, CPED1, CPQ, CPVL, CRIP1, CRIP2, CRYL1, CST3, CTSC, CTSF, CTSO, CYB5R3, CYP27A1, CYTH3, DAAM1, DBNDD2, DCN, DERA, DHRS4, DIO2, DKK3, DPT, DPYD, DTWD1, DTX3, DYNC2LI1, ECHDC2, EFHD1, EGLN2, EGR2, EIF2D, ELK1, ENC1, ENG, EPB41L2, EPDR1, EPHA3, EPHX1, ETV1, EZR, F2R, F2RL2, FAIM2, FAM110B, FAM13A, FAM13C, FAM3A, FBLN1, FBXO17, FGL2, FHL1, FLRT2, FLT3LG, FMO2, FN3K, FOXS1, FRZB, FXYD1, FXYD6, FZD4, GAMT, GNB5, GNG2, GNPDA2, GPC3, GSN, GSTM1, GSTM2, GSTM5, GYPC, HACD4, HADH, HEYL, HLA-DPA1, HMGN4, HSD11B1, HSD17B11, HSPB6, IDS, IFIT1, IGF1, IGFBP7, IGSF8, IL33, IL34, INMT, IP6K2, IQGAP2, ITIH5, ITM2B, JAG1, JAM2, KAT8, KCTD12, KIF22, KLF5, KLHDC8B, LAMA2, LEPR, LETMD1, LITAF, LMBRD1, LRRN4CL, LTA4H, LTBP4, LYPLAL1, MAMDC2, MAOB, MAPK10, MAT2B, MATN2, MBNL1, MBP, MEOX2, MEST, MGP, MIS18BP1, MOXD1, MRPL38, MTUS1, NDRG2, NFIA, NFIB, NFIX, NGRN, NISCH, NPDC1, NPTN, NR1H3, NR2F2, NTAN1, OGN, OLFML1, OMD, OSR1, PAK3, PBX3, PDE1A, PDE5A, PDGFRL, PGF, PID1, PIK3IP1, PLBD1, PLEKHA4, PLSCR4, PLXDC1, PNPLA2, PODN, POR, PREX2, PRICKLE1, PRKAR2B, PROS1, PSIP1, PTCH1, RAB23, RABGAP1L, RBMS3, RDH14, RERG, RGL1, RGMA, RGMB, RHBDD2, RHOJ, RNASE4, RNASET2, RNF13, RNF130, RNF167, RNF24, RPA2, RUNX1T1, SAMD11, SCN7A, SCPEP1, SDHD, SERINC1, SERPINA3, SERPINE2, SF3A2, SFRP4, SGCE, SIGMAR1, SLC16A2, SLC16A4, SLC29A1, SLC2A3, SLC35A1, SLC40A1, SLIT2, SMARCA2, SMC4, SMOC2, SNRPA, SOD3, SOX15, SPARCL1, SPRY1, SPTBN1, SSPN, ST3GAL4, ST6GALNAC6, STMN3, STX7, SULT1A1, SYNPO2, TBC1D17, TBC1D5, TCEA3, TCF21, TCN2, TCTN1, TFDP2, THBS4, THYN1, TIMP1, TM7SF3, TMBIM1, TMED4, TMEM106C, TMEM109, TMEM204, TMEM35B, TMEM43, TMEM80, TMEM98, TMX4, TRIB2, TRIM69, TSHZ2, TSPAN3, TSPAN8, TSTD1, TUSC3, TXNIP, UACA, UFSP2, UROD, VAT1, VIPR2, VIT, VPS26B, WASHC3, WBP1, WLS, WNT2B, XPNPEP1, ZC2HC1A, ZDHHC1, ZNF302

Column: Table1.xlsx-Table_S9-Jenkins_PanCancer_C7_Fib
Genes (118): ABCA10, ABCA6, ABCA8, ABCA9, ACVRL1, ADD3, ADIRF, ALDH1A1, ANGPTL1, APOD, APOE, BICC1, BLOC1S1, BOC, C1orf54, C7, CAMK2N1, CD302, CD81, CFH, CITED2, COL15A1, COLEC11, COLEC12, CXCL12, CYGB, DPT, EBF1, ECM2, EPHX1, FABP5, FBLN5, FGL2, FKBP5, FMO2, FOXO3, FRZB, FXYD1, FXYD2, FXYD6, GAS6, GGT5, GPC3, GSTM5, HMGB2, HNMT, HSD17B11, HSPB6, IGF1, IGFBP7, INMT, ITIH5, ITM2A, JADE1, JUND, KCTD12, LAMA2, LAMB1, MATN2, MGP, MT1X, MTUS1, NBEAL1, NDRG2, NEGR1, NEXN, NFIA, NFIB, NOVA1, NR2F1, NR2F2, NTRK2, OGN, PBX1, PCDH18, PCYOX1, PDGFD, PDK4, PLEKHH2, PLSCR4, PROS1, PTEN, PTGDS, PTN, PTPRG, RBMS3, RUNX1T1, SAMHD1, SCN7A, SELENBP1, SFRP1, SGCE, SLC4A4, SLIT2, SMARCA2, SMOC2, SPARCL1, SPRY1, SPRY2, SRGN, SRPX, SVEP1, TCEAL4, TCF4, TCF7L2, TMEM204, TMT1A, TNRC6B, TNS2, TSC22D3, TSHZ2, TXNIP, U2AF1, USP53, VAMP2, ZBTB16, ZBTB20, ZFHX4

Column: Table1.xlsx-Table_S9-Jenkins_PanCancer_CXCL14_CFD_Fib
Genes (23): ABCA8, ADIRF, C3, CCDC80, CFD, CLU, COL14A1, CRIP1, CXCL12, CXCL14, DPT, FXYD1, IGF1, LSP1, MGP, NUPR1, OGN, PI16, PLA2G2A, PLAC9, SFRP1, TNXB, TPPP3

Column: Table1.xlsx-Table_S9-Jenkins_PanCancer_CXCL8_Breast_Fib
Genes (479): AATF, ABCE1, ABCF1, ABL2, ACSL4, ADAMTS4, ADPRHL1, ADRM1, AHSA1, AK2, AKAP12, AKIRIN1, AKR1C1, AKR1C2, AMD1, AMOTL1, ANGPTL4, ANKRD11, ANXA5, ARF6, ARID5B, ARPC5L, ARPP19, ARSG, ASAP1, ATF4, ATP13A3, ATP1A1, ATP1B3, BAG1, BAZ1A, BCCIP, BID, BIRC3, BLOC1S2, BRIX1, BTF3L4, BTG1, BTG3, BYSL, BZW1, BZW2, C1QBP, C8orf33, CAMTA1, CCDC47, CCDC59, CCT2, CCT3, CCT4, CCT5, CCT6A, CCT7, CCT8, CD44, CD59, CDC42SE1, CEBPB, CEBPG, CEBPZ, CELF1, CHCHD2, CHD1, CHIC2, CHMP1B, CHMP4B, CLMP, CMSS1, COPS8, COQ10B, CPSF6, CREB5, CREM, CSNK1A1, CTNNAL1, CTSL, CXCL1, CXCL2, CXCL3, CXCL8, CYC1, CYCS, CYLD, CYP1B1, DCAF13, DCTPP1, DCUN1D5, DDX10, DDX18, DDX21, DDX24, DDX27, DDX39A, DDX46, DHX15, DHX36, DIMT1, DKC1, DNAJB6, DNAJB9, DNAJC2, DNAJC8, DNTTIP2, DPM1, EBNA1BP2, EDNRB, EEF1B2, EFHD2, EFNB2, EGFR, EIF1AX, EIF1B, EIF2S1, EIF2S2, EIF3A, EIF3B, EIF3D, EIF3I, EIF3J, EIF3M, EIF4A1, EIF4E, EIF5, EIF5A, EIF5B, EIF6, ELK3, ELL2, ELOC, ENO1, EPAS1, ERRFI1, ESF1, ETF1, ETS1, ETS2, EXOSC4, FAM180A, FBL, FGFR1, FKBP4, FNDC3A, FOSL1, FOXO3, FRMD4A, FST, G3BP1, GABPB1, GADD45A, GAL, GAR1, GART, GCLM, GEM, GFPT2, GLA, GLRX3, GNL2, GNL3, GPATCH4, GPRC5A, GRPEL1, GRWD1, GSPT1, GSTO1, GTPBP4, HGF, HIVEP2, HMGA1, HMOX1, HNRNPA3, HNRNPAB, HNRNPC, HNRNPD, HNRNPF, HNRNPH1, HNRNPH3, HNRNPM, HNRNPR, HSP90AB1, HSPA9, HSPD1, HSPE1, IDH3A, IER3, IFRD2, IL1R1, IL33R, IL6, ILF2, IMP4, INPP1, IPO5, IPO7, ITPRIP, IWS1, JAK1, JMJD1C, KDM6B, KDM7A, KLHL21, KPNA2, KPNA4, KPNB1, KTN1, LARP1, LHFPL2, LIF, LRRC59, LRRFIP1, LTV1, LYAR, MAFG, MAGOH, MAP1B, MAP2K3, MAP4K4, MAP4K5, MAPK6, MCL1, MED28, MEDAG, METAP2, MFSD2A, MMP10, MMP3, MPHOSPH10, MRPL12, MRPL32, MRPL47, MRPL50, MRTO4, MT1A, MT2A, MTHFD2, MYC, NAA15, NAA20, NAA50, NAMPT, NAP1L1, NASP, NCBP2, NDUFA6, NDUFAF2, NDUFAF4, NFKB1, NFKBIA, NFKBIB, NGDN, NHP2, NIFK, NINJ1, NIP7, NME1, NOB1, NOC2L, NOC3L, NOLC1, NOP16, NOP56, NOP58, NOTCH2, NPM1, NRIP1, NSRP1, NUCLEOLIN, NUDC, NXT1, ODC1, OTUD4, PA2G4, PABPC4, PAK1IP1, PAPPA, PDCD5, PDE4B, PDLIM4, PEA15, PFDN2, PFKP, PHC2, PIM3, PITPNB, PLAUR, PLEKHA3, PLIN2, PLPP3, PNN, PNO1, PNPLA8, PNRC2, POLR1C, POLR2F, POMP, PPA1, PPAN, PPP2CA, PPP2CB, PRDX1, PRELID1, PRMT1, PRPF38B, PRPF40A, PRRC2C, PRRX1, PSMA2, PSMA5, PSMA7, PSMB7, PSMC1, PSMC4, PSMC6, PSMD11, PSMD12, PSMD14, PSMD2, PSMD7, PSMG1, PTGS2, PTP4A1, PTPN1, PTRH2, PTX3, PUF60, PUM3, RAB21, RAB7A, RABGGTB, RAN, RANBP1, RAP1B, RBM39, RBM8A, REL, RELB, RHEB, RIF1, RIOK1, RND3, RNF149, RNPS1, RPF1, RPF2, RPIA, RPL23, RPL36AL, RPL37A, RPL4, RPL7, RPL7L1, RPL9, RPS20, RPS29, RRP1, RRP15, RRP7A, RRP9, RRS1, RSL1D1, RSL24D1, RYBP, S100A16, SAT1, SERBP1, SERPINE1, SERPINE2, SET, SFPQ, SLC16A1, SLC1A5, SLC25A33, SLC25A5, SLC39A14, SLC3A2, SLC4A7, SMS, SNAI2, SNRPA1, SNRPB, SNRPB2, SNRPD1, SNRPE, SNRPF, SNRPG, SNU13, SNW1, SNX9, SOD2, SON, SPAG9, SPHK1, SPRY2, SRFBP1, SRGAP1, SRM, SRP19, SRP72, SRRM2, SRSF1, SRSF2, SRSF3, SRSF6, SRSF7, SSB, ST3GAL1, STIP1, STRAP, STX4, SUB1, SYNCRIP, SYPL1, TAF7, TARDBP, TBC1D15, TBX3, TCERG1, TCP1, TEX30, TFAM, TFPI2, TGIF1, THAP2, TIMM17A, TMED5, TMEM165, TMEM38B, TNFAIP6, TNFRSF12A, TOMM22, TOMM40, TOP1, TP53RK, TRIM44, TRMT10C, TSR1, TUBA1C, TUBB4B, TUBB6, TWIST2, TXLNG, TXN, TXNL1, TXNRD1, UBA2, UBE2D1, UBE2D3, UBE2G2, UBE2N, UBE2S, UBE2Z, UBE3A, UBQLN1, UCK2, UFM1, UGDH, UPP1, UQCRFS1, UTP11, UTP18, UTP3, UTP4, UTP6, VEGFA, WDR43, WDR46, WDR74, WTAP, XBP1, XRCC5, YBX1, YES1, YTHDF2, YWHAE, ZC3H15, ZDHHC9, ZNF207, ZNF593, ZPR1

Column: Table1.xlsx-Table_S9-Jenkins_PanCancer_F3_Fib
Genes (111): A2M, ACP5, ADGRL3, ADIRF, AGT, ALDH2, APLP2, APOC1, APOE, ATP1B1, BMP4, BMP5, BSG, C1orf21, C2, CARD16, CAV1, CAV2, CD9, COL4A5, COX7A1, COXFA4, CPED1, CPM, CTSC, CXCL14, CXCR4, CYGB, DDHD1, DMKN, DYNC1I2, EDIL3, EDNRB, EMID1, EMILIN1, ENPP2, F2R, F3, FKBP2, FOXF1, FRZB, GADD45G, GMFG, GPX3, HACD4, HNRNPH2, HSD17B2, IFI27L2, IGLL5, JCHAIN, KRT8, LAMA4, LAMB1, LAMC1, LIMCH1, LSP1, LTBP4, MFGE8, MGLL, MRPL23, N4BP2L2, NDUFA11, NDUFB1, NOVA1, NSG1, NUDT4, PCDH18, PDGFD, PDGFRA, PDK4, PDLIM1, PITX1, PLAT, PLEKHH2, POLR2L, POSTN, PPP1R14A, PRKG1, PROCR, PROM1, PSMA4, PTCH1, PTGER2, PTGS1, PTN, PTPRE, PXDN, RBP1, RGS10, S100A13, SCPEP1, SDC2, SERPINB6, SOX6, SPRY1, SYPL1, TCF4, TGFBI, TM4SF1, TMEM100, TMEM119, TMEM176A, TMEM176B, TMEM59, TRPA1, TSC22D3, TSHZ2, TSPAN12, VAMP2, WFDC1, WNT5A
